Gene lists read by software from the paper's tables and supplementary files (Rummagene). Names were converted to human gene symbols, whatever the organism studied; row order is not kept.

Genes (132): ABL1, AKT2, ALK, ALPK2, APC, AR, ARID1A, ARID1B, ASXL1, ATM, ATR, ATRX, AXIN2, BAP1, BCOR, BCORL1, BRAF, BRCA2, BTK, CALR, CARD11, CDC27, CDK4, CDKN2A, CHD4, CHEK2, CREBBP, CTNNA1, DNMT3A, DOT1L, EGFR, EP300, EPHA7, ERBB4, ERCC2, ERCC5, ESR1, EZH2, FBXW7, FGF4, FGFR1, FGFR2, FGFR4, FH, FLT1, FOXP1, GATA4, GLI1, GNA11, HNF1A, HRAS, IDH1, IDH2, IL7R, INPP4B, JAK2, JAK3, KDM6A, KDR, KEAP1, KIT, KMT2A, KMT2D, KRAS, LMO1, LRP1B, MAP2K1, MCM3, MCM4, MED12, MET, MITF, MLH1, MPL, MRE11, MSH3, MUTYH, NBN, NCOR1, NF1, NF2, NOTCH1, NOTCH2, NOTCH3, NOTCH4, NRAS, NSD1, NTRK1, PALB2, PBRM1, PDGFRA, PDGFRB, PIK3CA, PIK3R1, PMS1, PMS2, POLD3, POLE, PPP2R1A, PRKN, PSMA6, PSMD8, PTCH1, PTEN, PTPN11, RAC1, RAF1, RASA1, RB1, RBM10, RET, ROS1, SMAD2, SMARCA4, SMARCB1, SOCS1, SOS1, SOX10, SOX9, STK11, SUZ12, TBX3, TERT, TET2, TGFBR2, TNFSF18, TP53, TP53BP1, TSC1, TSHR, WT1, ZNF217
Column: 432_2026_6651_MOESM4_ESM.xlsx-Count_and_RefSeq_Transcript-Gene

Paper: PMC13691023
